Paper: PMC6616528
Gene lists read by software from the paper's tables and supplementary files (Rummagene). Names were converted to human gene symbols, whatever the organism studied; row order is not kept.

Column: v1.xml-Table_3-Variant_type_gene
Genes (16): ARID1A, BRCA1, BRCA2, BRIP1, CCNE1, CDKN2A, CDKN2B, KRAS, MCL1, MYC, NFKBIA, PIK3CA, RB1, TP53, TSC2, ZNF217
